Paper: PMC9905932
Source: Rummagene, which extracts columns of genes from supplementary tables. Genes are given as human symbols even where the study used another organism, and not in the table's order.

Column: main.nxml--Gene_Symbol
Caption: data were normalized by the RMA, and zero transformed to the negative control (siNT). **Table 2**  List of differentially expressed genes affected by TAZS89A at least 1.5-fold in MESH1-knockdown H1975BLNKAKR1C3CCL5HOXD1KIAA0125VTCN1CHI3L1PDE4DIP /// LOC727893TNFSF10CLIC2SP100C5orf13MN1C10orf81CLEC2B /// CDRT15PHLA-DPA1NFE2HLA-DRANAV3SOX2ABCA1POU2F3LYPD1SPP1VAV3GNALGBP1CTSSPDE4DIPZBTB1HLA-DMBHLA-DMAMSMBBIRC4BPNAV2LMO2TJP3CASC1C9orf61HPGDOAS1GBP2MMP13ABCA12AGTMPPE1CYR61KLHL24INDOSNAI2BDKRB2PDGFDKLRC3FA2HGRAMD1CS100PMUC16CMAHTP73LSLC28A3IGHA1MX104-SepCFBMAFLDB3IL1R1AVILRSAD2ABATCEBPDIGHA1 /// IGHA2RALGPS1SLC16A4ADRB1CTNNA2SLAMF7KLF4ASAH1VPS13CGABARAPL1 /// GABARAPL3CTGFRAB15DSC2HIST1H4HISGF3GHIST1H2AMHIST1H2AEMGC17330MLLT3TncRNAHERC6PBXIP1HIST1H2AGLOC653483—SLC2A5SLC12A8KLF2MIA3STK38LLASS4TXNIPNUPR1HDAC9GABARAPL1IFI44LGLULFGFR3RELNCDH5PPAP2A
Genes (100): ABAT, ABCA1, ABCA12, ADRB1, AGT, AKR1C3, ASAH1, AVIL, BDKRB2, BLNK, CCL5, CCN1, CCN2, CDH5, CEBPD, CERS4, CFB, CHI3L1, CLIC2, CTNNA2, CTSS, DNAI7, DSC2, ENTREP1, FA2H, FGFR3, GABARAPL1, GBP1, GBP2, GLUL, GNAL, GRAMD1C, H2AC11, H2AC17, H2AC8, H4C8, HDAC9, HERC6, HLA-DMA, HLA-DMB, HLA-DPA1, HLA-DRA, HOXD1, HPGD, IDO1, IFI44L, IL1R1, IRF9, KLF2, KLF4, KLHL24, KLRC3, LDB3, LMO2, LYPD1, MAF, MIA3, MLLT3, MMP13, MN1, MPPE1, MSMB, MUC16, MX1, NAV2, NAV3, NFE2, NREP, NUPR1, OAS1, PBXIP1, PDE4DIP, PDGFD, PLEKHS1, PLPP1, POU2F3, RAB15, RALGPS1, RELN, RSAD2, S100P, SLAMF7, SLC12A8, SLC16A4, SLC28A3, SLC2A5, SNAI2, SOX2, SP100, SPP1, STK38L, TJP3, TNFSF10, TP63, TXNIP, VAV3, VPS13C, VTCN1, XAF1, ZBTB1
